Paper: PMC8813801
Gene lists read by software from the paper's tables and supplementary files (Rummagene). Names were converted to human gene symbols, whatever the organism studied; row order is not kept.

Column: 10456_2021_9815_MOESM1_ESM.xls-day_3_FGF_vs_no-GF-Unnamed_0
Caption: Supplementary file1 (XLS 73 kb)
Genes (367): OGN UBTD1 DDAH1 CDH26 PIK3R1 PPP1R3C MEGF10 PILRA PRG4 NHERF2 OLFML2B SCP2 GULP1 CRYGS PLSCR4 ARHGAP10 ARTN AGT LSS EFNB2 ACSL4 INSIG1 STEAP2 FZD2 BIRC5 SLC8B1 DCTN1 DPYSL3 SORD GALNT2 RAMP2 SQLE TPRA1 GSTM1 ITGA1 NRAP IL1RN ASNS LCN2 FBN1 MFAP5 MED24 ETV1 GAMT TTC28 THBS1 PRR7 BHLHE40 THY1 PTX3 DPEP1 FBXO10 LGMN PTGIS S100A8 PLCD3 CSGALNACT1 STARD4 ALDH3A1 PTPRN GCNT2 LRG1 MVD JUN SRGAP3 SELP DBNDD2 TCF7L2 RAB15 CDO1 ELFN1 DUSP6 TES ACE FRMD4A VIT ATG16L2 TINAG CDC42EP3 NR2F1 CXCL14 LGALS4 PLXDC1 S1PR3 AQP1 PXYLP1 ANGPTL1 OSR2 ENPP1 CTSA GCH1 CCNB1 S100A10 MYL9 GATB GSTO2 EPHX2 MUSTN1 P2RY6 FETUB TXNIP GSTA3 DIO3 MGP ACAT2 MATN4 TK1 ATP1B1 APPL2 BDH2 RUNX1 RASL11B MMP3 GDPD2 GAB3 HVCN1 SDC4 EGR1 OLFML1 ARHGAP12 NRP1 HEBP1 TNC PLEKHA4 HMGCR RNF19B CTPS1 SOCS3 ID3 GAS7 CD248 GPR155 WWC1 ANTXR1 RERG CD34 ACTA2 TNNT1 BMP1 PRICKLE1 PLTP MEST FDPS ACP3 A4GALT LIMCH1 TIAM1 CFD TNS1 RASSF6 WFDC3 FBLIM1 PROS1 ADIPOQ VAT1 TNFRSF12A GNG13 SOX5 SPRY3 CCL5 SPP1 GYG1 ANGPT1 CASP4 CITED2 CPT1A GFPT2 HGF PHLDA1 TWIST2 ROBO1 AKAP12 HEY2 BTC GGACT GADD45A SLC68A1 MGLL SULF1 KAZALD1 DHCR7 DLK1 SPHK1 IL13RA1 HAPLN4 CCN2 HAS2 CYP51A1 KCNAB1 ADAM9 NPR3 CP PIGZ STIM1 LAMB2 SPON2 DIRAS2 HES1 LMOD1 KNG1 CDA EVI2A ENTPD2 BMF DHCR24 TIMP1 FGFR2 PRKG2 ANGPTL4 CIDEC ETV5 OMD ENPP2 AS3MT ADAMTSL4 SREBF2 NR2F6 FGF18 GJA1 CCNO CCN1 NPM3 AMOTL2 RGS4 RAPSN HIVEP3 STARD10 UPP1 LDLR ABCA9 PAPPA VCAN PI16 C1GALT1 SNAI1 IER3 ORM2 SFRP1 FAAH RYBP ABCC3 TMEM176B TNFSF11 NEK6 CLEC3B FMOD ALDH1L1 PLIN4 CRYAB RGS3 EPS8 IGFBP6 IDI1 ADH7 RAB3D AMIGO2 IL33R FAM107A ORM1 SNTA1 ID4 MCC OASL ARHGAP20 SH3RF3 ANK3 SULT1A1 SBNO2 SPSB1 GSTT1 ELOVL6 FOXS1 LIMS2 TMEM44 CAVIN2 STARD8 STEAP1 NDRG1 SCRN1 INMT KIF26B TM7SF2 GDNF AUH S100A4 CELA1 RASSF2 ADARB1 ECH1 SCD ALDH1A1 CCN5 NSG1 ADAMTS1 CDCA3 GLT8D2 SOD2 PLA1A IL6 TMEM176A SCARA5 PLAT LPL ASPHD1 EGR2 TIMELESS ATOH8 MYO1E ST6GAL1 NME7 HSD17B7 CSF3 SLPI PYGB IRAG1 BCL3 TGFBI PTPN1 MSMO1 MVK NEDD9 TNS3 ATP13A2 ACVR1B KHK IL33 DNMT3L SEMA5A LRP4 SCD5 SYNM TMSB10 IFIT2 MMP9 FAP H2AC7 HTRA3 GSTA4 NEDD4L HSD11B1 MRGPRF ACKR3 ADAMTSL1 DCAF7 CTSL SPINK6 CCL2 FAM110C TGFB3 ADM EDN1 COL28A1 GLIS1 STC1 MME TNXB SLC25A42 ITIH2 NSDHL JUNB PKIG ACSL3 RGS16 ELN SAMD10 MERTK MFAP2

Column: 10456_2021_9815_MOESM1_ESM.xls-day_3_BMP_vs_no-GF-Unnamed_0
Caption: Supplementary file1 (XLS 73 kb)
Genes (89): IL33R PHLDA1 AGPAT5 DGAT2 CIDEC EEIG1 ID4 IFI27 IFIT3 CLSTN3 TMEM45A RTL3 DUSP4 CCL2 ID1 DTX4 IL1RN GNG8 CLEC3B SRPX2 ID3 DMRTC2 IGFBP6 FMOD BMX ID2 FMO1 CCL7 TINAG FGF10 SMAD6 RGS3 ECM1 GREM1 ADAM12 JUN LRRN4CL SCP2 IFI30 RSAD2 SLC13A4 RDH12 EGFL7 ATOH8 ARL4A LRP4 CRLF1 AMPD3 HPCA IL17RE PLIN1 MRGPRF COL3A1 ENTPD2 CHAC1 BST2 DPT IRF5 FABP5 IFIT2 CFD PRSS35 NCAM1 CHN2 HTRA4 AQP1 MEST CES3 LPL TNFRSF11B HEY1 ACSL1 C1QTNF3 RAB3IL1 GSTA3 WNT5A STC1 NPR3 CD9 KRT36 NUPR1 AGT ADIPOQ ALDH1L2 GALM ERRFI1 SNAI2 STX11 AGPAT2
